Paper: PMC6526166
Source: Rummagene, which extracts columns of genes from supplementary tables. Genes are given as human symbols even where the study used another organism, and not in the table's order.

Column: idr-12-1171.nxml--Type_1
Caption: colistin. The MICs of carbapenems and colistin among 85 A.baumanni isolates are shown in **Table 1**  Distribution of resistance to meropenem, imipenem and colistin with regard to ERIC PCR types among 85 A. baumannii isolatesCT13CT14ST13ST14ST15CT15CT16CT17ST16CT18CT19ST17ST18ST19ST20CT20CT21ST21ST22ST23
Genes (13): ADAM2 CADM1 CDK2AP1 DDX43 IL24 LIPI PAGE5 PRSS50 RECK SAGE1 ST13 ST14 ST18
